Paper: PMC11093602
Gene lists read by software from the paper's tables and supplementary files (Rummagene). Names were converted to human gene symbols, whatever the organism studied; row order is not kept.

Column: jci-134-177896-s009.pdf-8-IL-6; jci-134-177896-s009.pdf-8-IL-6_1
Genes (8): AGER CCL22 CCL3 CCL4 CCL7 HOXD13 HSPA1A MMP8
